Paper: PMC7264232
Source: Rummagene, which extracts columns of genes from supplementary tables. Genes are given as human symbols even where the study used another organism, and not in the table's order.

Column: 41467_2020_16590_MOESM8_ESM.xlsx-Sheet1-Supplementary_Data_5_Differentially_expressed_genes_in_MX2-overexpressed_melanocytes_C23_at_6hrs
Caption: h; Supplementary Fig. 18a, c. Differentially expressed genes in MX2-overexpressing melanocytes compared to controls (1**5**)  Supplementary Data 5
Genes (219): PRICKLE1, MT-ND4L, MYCBP2, EID1, DOCK7, PC, MRPL35, PPP1R10, LRRC37A, RAD50, PKD1, C21orf91, SYAP1, KLHL28, GDF15, EFNA5, YIPF6, SDC3, NT5C3A, MMP14, AGAP4, TUBB, PLPBP, PURA, CCDC85C, DHX36, RDX, DDX46, NBPF4, RAC1, XDH, WNK3, WRAP73, FLVCR2, NEUROD2, DNM1, IGF2BP2, SCHIP1, LRP1, SON, ABCD1, PKN2, DISP2, DST, KTN1, ADAMTS4, PTPRZ1, PLA2G4C, GEN1, CPSF2, PPP1CB, TCF4, AGO2, MSANTD2, SLC25A36, CACNA2D4, TTN, CCDC180, HDAC6, INO80, XAF1, CCAR1, SNX1, HSP90B1, RORA, SLC39A14, DENND6A, FHOD1, HES6, CDC25B, KAT2B, UNC5C, CHURC1-FNTB, MAP3K2, PNRC2, EFHC1, UCN2, SZRD1, NAV2, ZNF81, CENPS-CORT, TRIM56, FBN1, ADGRG1, MBD5, ZDHHC2, HIP1, RNF10, FIGN, POLR1A, FIP1L1, MYH9, CACNB1, GUCD1, ERBB4, ZNF143, TBL1XR1, PIK3CA, FAM193B, UBC, MIER3, SATB1, HDAC4, CDKL1, NCAPD2, SLC4A5, TANC2, NPIPA2, IHO1, A2M, SGSM3, FGF23, SGPL1, PAFAH1B1, CDC45, SIPA1L3, GORASP2, MAF, MT-ND4, TGIF2-RAB5IF, UPF3A, ADCY2, ARPC4-TTLL3, KLF12, GTF3C1, NOL9, CDC42EP3, NR4A1, IGF2BP1, GCN1, YIPF4, CELSR3, PTPRU, ZNF521, SBF2, CRISPLD1, TNRC18, GTF2I, ZNF280D, TUBA1C, MADD, CASP10, MT-ND5, ARID4B, C1orf50, SNX8, DDX54, CD276, RPP14, OSBPL10, MTOR, TRIM44, CAPZA1, RNF187, SLC7A5, ATRX, ITPKB, KMT5A, RAD51, SENP5, NIPAL2, FRMD4A, AKAP9, NBPF12, PLEKHA6, PUS7L, CHST5, PPP1R12B, CLSTN3, BORCS8-MEF2B, OGA, ZNF160, KLF13, RAB43, ZNF844, IFIT2, CFAP74, MDC1, TNPO2, CHD7, CHDH, TBCE, EIF2AK1, FLNB, ADCY1, ADARB1, MITF, PLEKHG4, HNRNPH1, ZNF146, MX2, C1RL, RFC1, CDIN1, ABHD2, NUCKS1, JMJD1C, AVPI1, STOX2, SCAF11, MT-ND1, CTR9, BOD1L1, ACER3, ADCY3, RNF111, DYNC2H1, ZNF638, IL6ST, ST6GALNAC5, RNF13, AP3D1, RBM25, CBX6, IDS, CHD2, DMTF1, TECPR2, PGGT1B

Column: 41467_2020_16590_MOESM7_ESM.xlsx-Sheet1-Supplementary_Data_4_Differentially_expressed_genes_in_MX2-overexpressed_melanocytes_from_three_individuals_at_72hr_induction
Caption: genes, FDR < 10%; melanocytes from 3 individuals, 3 biological replicates each; Supplementary Data **4**  Supplementary Data 4
Genes (140): HFE, ZBTB24, PDE3A, MIA, IP6K3, ARHGEF40, MIMS2, AP1G1, PRAG1, MKNK2, PPP1R13B, P4HA1, RGS16, WSB2, FAM193B, YME1L1, TTLL3, CLDN15, C1QTNF1, C12orf76, MTURN, PSAP, PSMA2, VAPB, PPP1R15A, MRPL44, STK40, PDLIM3, ISY1-RAB43, CNPY2, GNB4, ERG28, UBE4B, LDB1, LRRC8D, HEXIM1, BSG, MAGOHB, SEC61A1, ATG14, ABHD14B, DNAJC1, PIP4K2A, ARNT2, DHX16, BCL6, GBP2, TFAP2C, TEAD3, EFCAB11, DUSP8, HAX1, SERINC5, MEF2C, KCNIP3, ATAT1, PTPRM, TFAP2A, ARVCF, ELOVL2, KLHDC8B, HP1BP3, BRI3BP, PREP, TMEM215, HTR2B, INTS13, UHMK1, GJA3, CCDC57, PGM1, TRAK2, POM121, GSTM2, LMTK1, ZNF154, MX2, OSGIN2, NACAD, ZNF578, ASPNAT, CYB5B, TBL1X, JUN, SCCPDH, IRS2, ACSL3, FABP3, ZFP90, PHACTR1, RASGRP3, EXOC6, SLC7A8, HRH2, KIAA0513, NIPAL3, ZBTB17, GALNT1, ZNF135, PI4K2A, ERH, IRF2BP2, CNP, GPSM3, PLD2, PCMT1, MEIS3, ETS1, EFR3B, FEM1B, TANC1, NT5C3A, PLXNB1, SLC16A4, MYO9B, COX16, ATP10B, PRKCH, USP22, LRRC39, CBX6, CAMSAP1, RIMS2, LNP1, ZCCHC17, KLF13, PPME1, RGS3, ARMC9, MCF2, PSMA3, MOCS2, ELK1, RNF44, ULK1, DNAJC13, SRP14, GJB1, OPHN1, ELFN1

Column: 41467_2020_16590_MOESM9_ESM.xlsx-Sheet1-Supplementary_Data_6_Differentially_expressed_genes_in_MX2-overexpressed_melanocytes_C23_at_72hrs
Caption: of doxycycline treatment, while empty vector transduced cells did not show any difference (Fig. **6**)  Supplementary Data 6
Genes (433): ODR4, LARP7, RDX, GBP3, ZMYND8, NCAM2, NPIPA3, COL15A1, LIMD2, CD36, METAP1D, RHBDD2, RBM39, JOSD1, CCDC93, CCNB1, ENAH, ADAM22, CLIP1, POLE, ABCA8, RPL18A, TLK1, CHD2, PRRC2C, TRAF5, RNF144B, RPGR, PPDPF, CHL1, ENG, CCDC82, NAB1, PIK3CA, SLC1A5, SMC6, SRD5A1, SNAP23, ICE1, IFI16, HNRNPA2B1, PTPRF, DOC2A, PHACTR1, ZNF84, MRPL44, INSIG1, GATAD1, SHMT2, PAK4, CD151, PIK3C2A, JUN, ZNF628, SLC6A6, MTSS2, TPRN, APEH, AK1, THOC2, PARG, SSH2, FAAP20, STARD13, APAF1, HPS3, PI4KA, TMEM135, INTS1, ST6GALNAC6, KLHL21, FCMR, BBS2, SRSF11, FNBP4, RPS6KC1, MZT2B, TRIM22, ASAH2, BCAN, DQX1, BACE1, DHCR7, PYGL, ABL1, CHERP, EID1, AP5S1, AKNA, MUC5B, CEP78, SASH1, DDX60L, EPAS1, DHFR, NUCLEOLIN, SMCHD1, STARD4, DOCK10, TBC1D16, ATP10B, SLC12A7, H2AC18, IFI44, GFRA1, HTR2B, FZR1, MYCBP2, BRWD3, MAL, WDR33, RSAD2, KDELR1, DDB1, SIPA1L3, TINCR, TRAF4, MPHOSPH10, TLE5, NGFR, ADGRE2, LAMA1, PCDHGC3, YPEL3, INPP5F, UBN2, OSGIN1, PPP1R15A, SSB, HERC5, ARHGAP19, GLDC, TTBK2, PRPF40A, UBLCP1, PYGB, ABITRAM, KDM6A, OTUD3, RPLP0, UBXN2B, SNX4, ACAT2, NKTR, IFITM1, GBP2, HECW2, HSPB1, SNX2, RPL4, CIC, RUMY2, MDK, ARMC3, CHP1, LAMA3, DCBLD2, ROBO1, TP53BP2, LAMB1, HSPA1A, EGLN2, SLX1B, SMIM11, SMC3, SBF1, MIA, IVNS1ABP, CASK, ABHD4, KDM4B, H2AC19, EPN1, MGST1, BCAR1, RIGI, GID8, HAUS6, POR, FABP3, USF2, FAM53B, RACK1, PARP9, IFIH1, RSRC2, DNASE1L1, THBS2, RUBCN, DOP1B, SYNGR1, KIAA1143, YARS2, OAS2, SLC23A2, SLC26A2, MX1, CHPF, SAMD9, KLF15, PCDHGB5, AGO4, RIPOR1, NDRG1, ABHD17A, DTX2, PEDS1-UBE2V1, JCAD, RPL37, EHD2, ZC3H10, GGNBP2, SYCP2, TMCC2, CRYBG3, CHD9, C19orf44, HMGCS1, ITGA4, PRKD3, HNRNPD, ROCK1, RARS1, CALD1, SCFD1, EEF1A1, ZC3H11A, NBN, CYB561A3, PLA1A, FADS2, ITGA1, TRIB3, CDPF1, RASGRP3, RPS15, ACSL3, HDAC5, ISYNA1, MMP17, DPYSL4, NOC2L, TBX2, SLC25A6, CACNA2D1, MFAP3, TEX22, UGDH, CYP51A1, CDK5R1, ARHGEF2, GBP1, TM4SF1, PNPT1, TTC3, IFIT3, EEF2, HERC6, UNC119, ACTA2, PITPNM1, DOCK9, ZFTA, SYTL2, MAGED4, HRH2, ZDHHC21, PARP14, TOP2B, NOP53, RNF19A, ACAD11, RNMT, C19orf47, ARMC9, ASPG, MAPK1IP1L, INPPL1, SP100, CRBN, N4BP2L2, YTHDC2, DGCR2, JMY, PPP4R2, ZNF644, RPL15, C2CD2L, EEIG1, MIA3, BMF, ANKRD17, EPSTI1, SLC27A3, BBLN, RABAC1, FTL, MAGI2, SEC62, DKK3, WWP1, CD55, RANBP2, GTF2F1, GCC2, SHISA5, PYCR1, RASGEF1A, SAMD9L, SCD, IFIT1, SPATS2L, LGI3, XYLT1, MPDZ, MSMO1, SCNN1A, ATM, MX2, PRDM15, MRTFA, TTLL12, TSLIG3B, ESPN, SLC7A8, ACSF3, STAT1, DMTN, POLR3G, IFI44L, ARL6IP4, NCOR1, CARHSP1, CITED1, LRRK2, GPC1, TIAM1, CBX4, GPR155, UGGT2, RAP1GAP, GNAL, ABCE1, TGFBR2, RWDD1, NEURL4, MSC, MAN2B1, CSAD, SHTN1, CCL18, RPLP1, PLXNB1, MYO9B, RNF207, CASP8AP2, HPS1, THBD, TSPYL2, TOP1, SLC16A4, TEPSIN, TPM4, ATP2B1, C12orf57, ARAP2, CEP120, CAPN1, EIF5A2, ATR, KATNB1, PIEZO1, UACA, ZNF780B, BSCL2, HMGCR, SQLE, COMT, C4A, CTNS, LAP3, CREBBP, H4C14, PLSCR1, ZNF785, PITPNM2, NOS3, CDC16, DLGAP4, CEP350, REPS2, ASH1L, ROBO2, MCM4, ORAI2, CEP290, ATG2A, TCEANC2, EIF2AK3, FSCN1, ABHD14B, IDI1, EIF3L, WIPF1, GLI3, TRIR, FRMD8, ANAPC1, OPHN1, HSD17B14, ZNF23, IFT81, CARD14, PLCD4, TBCK, PDE3A, CHML, SCARF2, UBA6, TRA2A, XRN1, SLC1A4, WDR91, NT5C3A, KDM6B, RTF1, MMP23B, RBM25, PLEKHA5, RNPEPL1, DAPK1, STOX2, TNFAIP3

Column: 41467_2020_16590_MOESM5_ESM.xlsx-Sheet1-Supplementary_Data_2_Differentially_expressed_genes_in_MX2-high_melanocytes_vs_MX2-low_melanocytes
Caption: MX**2**  Supplementary Data 2
Genes (248): NEGR1, PALLD, RTL5, GLIPR2, SNAI1, ZDHHC2, ADM, THBS1, PGF, XAF1, COL5A1, ANOS1, HTRA1, IRF7, LAMB3, SFRP1, MT1E, ADGRL2, DDAH1, WNT5A, PHKA1, COL6A2, NT5E, PAMR1, SSC5D, SCG2, CBLN3, STEAP3, GAS6, C2CD2, TFPI, MX1, HERC6, GLIS2, ACP7, ATF3, IFI27, ATP8B1, CNIH3, FGF2, IFIT2, SLC15A3, CITED2, FAM167A, PRSS12, JUP, DKK3, LTBP1, LOX, DPYSL3, EPHA4, SLC20A1, MT2A, SMAGP, KCNK2, IFIT3, RGS17, MICAL2, TCAF2, EMILIN1, S1PR3, BEX1, LAMA5, EPSTI1, VSIR, SERINC2, DUSP8, SLC16A2, FBN2, GJA1, KIAA1217, HLA-DPA1, MAP3K5, MAP1A, S100A16, OXTR, SCARA3, GLI2, SLC41A2, PLXNA2, ARSJ, ADAMTS14, GEM, TGM2, DPF3, CARD10, FLRT2, CDK14, PAPSS2, SYNJ2, CD248, FAP, DGKA, MMP16, SLC9A9, PLAG1, OAS1, NUAK1, EGFR, AXL, RAB3IP, BAG2, CCN1, HLA-F, HLA-B, BST2, TPM2, VEGFA, PLA2G4C, RSAD2, ANKH, IL1R1, NOTCH3, RUNX2, RIN2, SUSD2, THY1, EFNB2, COL1A1, COL12A1, FAM20C, SDC4, A2M, PLPP3, PLAUR, MRC2, COL1A2, OCIAD2, FN1, FBLN1, NAGS, OLFML2B, LOXL2, CD74, ANTXR2, AMPD3, OAS2, ADCY7, DSE, CHN1, APCDD1, TGFB1, STX1A, TCF4, ISG15, SECTM1, FBLN5, LOXL4, NEXN, CCN2, IFIH1, IFI44, HIVEP3, RCN3, FLNB, AHNAK2, TNFRSF21, CMPK2, OASL, TNC, MX2, SERPINE1, TFPI2, GADD45B, HEG1, IFITM1, PCOLCE, PLEKHG5, ARFGEF3, ADAMTSL4, AOPEP, NREP, SH2D4A, DUSP5, DHX58, ERRFI1, VASN, TBX3, PPP1R9A, IGFBP6, SLC16A3, OAS3, ITGA3, THBS2, VCAN, SELPLG, VGLL3, SLC17A9, SELENOM, HLA-DMA, ME3, LMO7, TRERF1, HSPB6, MYLK, IGFBP3, OLFML3, SRPX2, TSPAN5, C1orf115, TGFBI, FAT4, PCSK9, FGFBP2, HELZ2, BICC1, SH3RF3, SPON2, COL7A1, ADAM19, MMP11, SLIT2, LAYN, FBLIM1, ECE1, TPBG, PRICKLE1, EHD3, EGR1, ITGB4, ANPEP, CLCN4, IFI6, IGFBP4, MGLL, BEND6, CFH, EFEMP2, FAM241A, CIITA, COL6A3, ITGA2, S100A6, IFIT1, CDKN2B, SULF2, IFI44L, BASP1, FABP3, FBN1, ARHGAP29, USP18, COL6A1, IGFBP2, DNM1, CPED1, COL22A1, PRR16
